Source: Rummagene, which extracts columns of genes from supplementary tables. Genes are given as human symbols even where the study used another organism, and not in the table's order.

Genes (18): MMP10, MMP12, MMP13, MMP14, MMP15, MMP16, MMP17, MMP2, MMP20, MMP23B, MMP24, MMP26, MMP27, MMP28, MMP3, MMP7, MMP8, MMP9
Column: 1756-0500-3-293.nxml--Unnamed_0
Caption: Ontario, Canada and the provided oligo(dT)18 primer. First-strand cDNA synthesis was carried out at 4**2**  Primers and conditions used for semiquantitative RT-PCR screeningMMP-1MMP-8MMP-9MMP-10MMP-11MMP-13MMP-17MMP-19MMP-20MMP-21MMP-23MMP-24MMP-26MMP-27MMP-28GAPDH

Genes (12): GAPDH, MMP10, MMP13, MMP17, MMP20, MMP23B, MMP24, MMP26, MMP27, MMP28, MMP8, MMP9
Column: 1756-0500-3-293.nxml--Gene

Paper: PMC2996401
